Paper: PMC8849334
Source: Rummagene, which extracts columns of genes from supplementary tables. Genes are given as human symbols even where the study used another organism, and not in the table's order.

Column: elife-62856-supp1.xlsx-species-Unnamed_7
Caption: model species, reaction logic, default reaction parameters, and supporting references can be found in **Supplementary file 1**  Fibroblast mechano-chemo signal transduction model.Database detailing all nodes, reactions, model parameters, and references used for construction of the signaling network
Genes (67): ACTA2 ACTG1 ADCY6 AGT AGTR1 AGTR2 BAMBI BCAR1 CCN2 COL1A1 COL3A1 CREBBP EDN1 EDNRA EIF4EBP1 FN1 GRB2 IL1R1 IL6 ITGB1 ITGB3 KRAS MAP2K1 MAP2K3 MAP2K4 MAP3K1 MAP3K5 MAPK14 MAPK8 MMP1 MMP12 MMP14 MMP2 MMP3 MMP8 MMP9 MYC MYL2 NFATC1 NFKB1 PIK3CA POSTN PRKACA PRKG1 PTK2 PXN RAC1 RAF1 RAPGEF3 RHOA ROCK1 RPS6KB1 SDC4 SERPINE1 SMAD7 SPP1 SRF TGFB1 THBS4 TIMP1 TIMP2 TLN1 TNC TNF TRAF6 VCL YAP1
